Source: Rummagene, which extracts columns of genes from supplementary tables. Genes are given as human symbols even where the study used another organism, and not in the table's order.

Genes (6): ELOVL2, ELOVL3, ELOVL4, ELOVL5, ELOVL6, ELOVL7
Column: nutrients-12-03389.nxml--Gene
Caption: this, the beadchip Global Screening Array-24 + V1.0/HTS CODIGO46_2017_01 was used. Genotypes described in **Table 1**  Genetic markers analyzedELOVL2ELOVL3ELOVL4ELOVL5ELOVL6ELOVL7

Paper: PMC7694210
